Gene lists read by software from the paper's tables and supplementary files (Rummagene). Names were converted to human gene symbols, whatever the organism studied; row order is not kept.

Genes (472): SNRPE TM7SF3 ZC2HC1C TIPE1 TIMP2 VGLL4 WDR74 STX7 UBE3C TIMM8A SNW1 SRPK1 TMCO1 TP53BP1 WNK1 UTY SLCO4A1 VIPR1 TMEM39A SEC11C SPATA6 TESC UBALD2 SNRPD1 USP19 TEX2 SPINDOC TTC9 TAF12 YES1 ZGLP1 ZNF672 VCPKMT TCTN2 TMEM230 SOCS2 UBE2Q2 TP53 UTP3 ZNF200 TMEM165 ST3GAL4 TM2D1 TPRG1L TUBA1B TCF19 SNRNP35 STX1A TOP3B TXNL4B SRF UGGT1 TMEM62 SNRPG TTLL12 VPS51 WFS1 ZWILCH WRN TLR2 TARDBP VNN2 TNFSF9 ZFC3H1 VCP VPS28 USP42 TSHZ1 ZCWPW1 TMEM70 ZNF394 RSPH3 SNTB1 RANGAP1 STARD4 TEX9 TRIP10 UCP2 TSPAN4 TMEM115 UNC93B1 VDAC3 TM2D3 SMPDL3A TCF4 SERPINB1 TRIM73 TBK1 THTPA TRDMT1 STAU2 TUG1 STOML2 TMEM200A VPS37A UBE2E3 USP2 TGFBR2 TXK STT3B TRIM46 TIMM10B TNFRSF9 ST6GALNAC4 TRIM21 TUBA1A UTP4 TAF4B TMEM53 RPF2 TSR1 TOB2 TIMM23 SEPHS1 TPPP WDR20 ZPR1 SMC2 TKTL1 TRAF1 TRAPPC1 TUBB4B THUMPD1 SMNDC1 RPA3 TAX1BP3 SERPINB6 SPCS3 STX18 NOAZFP SUMF2 STAP2 XRCC5 STK17B ZNF146 SRP19 TTLL1 ST7 USP3 TOX4 TRANK1 ZNF473 TNFRSF14 SPRED2 TK2 TERF2IP TJP2 XRCC1 UCK2 TMEM33 ZBTB49 ZNF568 ZBTB37 TREML2 ZNF22 TMEM263 TSPAN32 SPATA7 TSPYL2 TMEM9B THAP12 TCEA1 SPOUT1 ZFP36L2 ZNF428 UBASH3B TMPO VCL USF3 SYCE2 TMEM192 TOE1 TPI1 TOP1MT ZNF862 SPATA13 TECR WDFY2 WASHC4 WWP1 TNRC6C TBC1D10C UBE2A ZNF318 TTC28 TCP1 ZNF562 TPM3 SMIM19 TMEM170B TLR6 TRMU TAGAP SP3 TUBE1 TSFM ZNF16 VPS13B TCEANC ZKSCAN7 VOPP1 VPS37B TLR5 TOR3A UBE3D VIM TDRD7 TLN1 SRSF10 TBL2 TECPR1 SNRNP25 TIAM1 ZDHHC24 THBS1 S100A11 SOAT2 STOM VIPAS39 TMEM141 TNFRSF13C ZNF677 TRAPPC6B VAMP7 ZNF337 ZSWIM6 TLR1 SLC30A4 YPEL1 SYNE4 SNX3 SNRPA1 TLE1 VKORC1 SSBP2 UCHL3 VAT1 SGK1 TRIM5 TRAT1 SP1 YPEL5 TMEM50B TMED2 TMCO6 TARBP2 TBC1D4 TEC SGO1 UNC5CL TAOK3 TIA1 WDR59 TMEM248 WDR5 ST8SIA4 TLR7 TRMT10B ZCCHC18 TNFRSF4 VSIG4 UTRN SLC48A1 VAMP2 ZNF286A TDRD3 ZNF706 TP53INP2 TESPA1 SOCS4 TRIM14 YTHDF3 WASHC3 SPAG5 SNRPA WDR26 ZFAND4 TKT TXNRD3 UBC TMEM14C TRIM68 SLC7A5 UGCG SMC6 VPS9D1 SLC19A2 TMEM50A TTN TALDO1 TRPV2 SQLE TIPARP SYK TRIM47 VCAM1 STX17 TMEM131L TOP2B SHMT2 CDC50A TSC22D4 TMEM123 SPATS2L TSPOAP1 WDR82 TRAP1 ZBTB20 SNU13 SLC25A43 TAX1BP1 TMEM259 SUMO3 UIMC1 TMED8 STON1 THEMIS2 TMEM183A VAMP5 RNASEH2B TNIP1 TPK1 TEX264 TUBB6 UPF1 SYN1 TSPAN13 SUCLG2 TACC3 ZBTB16 TXNDC5 TOR1AIP2 USP48 ZMAT5 TBC1D14 TMX1 SRGAP2 TRAM2 WWTR1 SQOR VPS54 TRIM13 TNIP2 TTLL11 TMEM161A TMEM71 TWSG1 TRIM35 TPD52 THOC7 USP15 TAF1C ZDHHC20 TMEM243 TRIM25 USF2 ZDHHC11 SPTLC1 THAP11 S100A10 SUSD3 SNAI3 TNFAIP2 TNFAIP8 ZDHHC23 UBXN6 UBXN4 UBTD2 VSIR TNKS ZNF10 STIL TMEM204 TFEB TLK1 RTL8C TG TTC9C SRSF6 TRAPPC8 TBC1D25 SRM TRMT10C SPNS3 WNT11 TMEM218 SUCO XYLB SLC44A1 SLC7A1 UNC119B TXNDC16 TBL1XR1 SRR TINF2 UTP11 ULK2 TMEM168 STAT2 TMEM184C USP21 TMBIM6 STMN1 TUBB2A ZNHIT2 UBL4A TOP2A SYNE3 SAAL1 THYN1 TNFRSF18 TREM1 VRK1 TMC4 STK10 TSPYL4 TGDS ZNF157 ZNF839 VPS33A WDHD1 SLC16A6 SMAD7 SLIRP TM9SF1 USP33 VMP1 TRAF2 TPM2 STARD3NL STYX STAT4 RFC3 SUV39H1 SELENOH TMEM80 S100A13 UBE3A TRMT13 VLDLR TNFRSF25 TET2 SYNJ2BP WSB2 TAPBP TCOF1 ZNF57 TIGAR UBE2D2 ZYG11B ZNF622 ZBTB18 TBX21 ZMIZ1 TRAF5 SRXN1 TMEM143 ZMPSTE24 UMPS TFRC TMEM214 TAP1 TNPO1 TBC1D31 TNFRSF19 TNRC6B ZNF777 SPPL2A TBXAS1 TRAIP ZNF292 TEPSIN
Column: BLOODA_ADV-2025-015894-mmc3.xlsx-Gene_Sets-Unnamed_158

Genes (473): TMEM147 TPM2 TMEM109 TOX TMOD3 UPF3B TOPORS TM7SF3 SSBP2 SQLE SYPL1 SNX6 RPF2 TMBIM4 TPI1 TMEM263 WNT10A YOD1 STX5 TANK WDR18 XYLT2 TMEM9B SSNA1 TRAPPC3 TREML2 SNUPN TSACC TMTC3 SYK ZYG11B TM7SF2 SRGAP2C WAS TXNRD1 SMARCAL1 TRMT1 ZNF101 WDR5 ZNF445 SPAG16 TNFRSF9 TRAF2 ST8SIA6 SELPLG VASH2 TSEN34 UQCC1 THADA ZNRF3 SAP30 ZNF200 STYX TMBIM1 VDAC3 ST8SIA4 YIF1A SRM ZNF362 SMC2 TOMM40L TP53I13 ZNF260 ZDHHC5 TMEM230 VMA21 ZBTB20 TMEM64 TSPAN3 SUPT16H SNRPC TXN SNX10 TTLL4 WDR82 TMEM106B TRAK1 USP39 TRIB1 SPRY1 STAP1 UBL5 TMEM80 TIMM17A SRSF9 SLC37A4 TWSG1 ZBTB18 TMED2 TCF12 TPMT TRIM41 TMEM175 STIL TP53BP1 UTP14A TMEM140 TRAF3IP3 SLC25A17 TIMELESS TBCEL VOPP1 TIMM23 TGDS TAPBP ZNF507 SOD1 USP27X UNC5CL SEM1 TNK2 VIM VPS26C ST6GAL1 SVIP ZNF862 TERF1 SPDL1 SQOR ZNF227 TRAFD1 SUN1 THYN1 TTYH2 THOC3 SLCO3A1 UBA52 TCP1 TEX14 SUCLA2 S100A6 VEGFB SORL1 STX11 USP8 TAF7 ZDHHC11 ZFP30 SUPT6H TMEM126B STK39 UBASH3B TMEM176A RUVBL2 STAU2 TRDMT1 TAOK3 ZMYM4 ZNF500 TEP1 RPL7L1 TMEM41A TUSC2 TBC1D17 WRN SVIL WDHD1 VPS9D1 TLR6 TEC TG TMTC2 USP6NL SSTR3 ZNF548 TERF2 TRAPPC12 SRPK1 ZAP70 TUBB TMEM86A RBM28 SNX17 TIPIN SRI WAC UBE3C TRIP12 WDR45 TYMS TESPA1 TMEM120A TPRKB TMEM184B ZBTB25 ZNF683 SREBF2 YPEL2 TRMT11 TFAP2E SGK1 THEMIS ZNFX1 TGFBR1 TMEM97 TLR3 TPX2 TBL3 TAP2 TMEM167A TIMM50 UST ZSCAN9 TMEM243 TACC3 TAF1 ZBTB41 TSC22D1 STX6 TSNAX TUBB2B STARD3NL SORBS1 SPSB3 ZNF335 USP28 IFT54 TGFBI STXBP2 TEX9 WDR74 TRAPPC8 SLC25A1 TSEN15 SREK1IP1 TRAPPC10 ZC3H12D ZMPSTE24 VCPIP1 S100A11 TTLL5 SLIRP TTBK2 TMEM183A TTI1 SNIP1 SSH2 ST3GAL6 TMEM222 TPCN1 USP21 UQCR11 VPS8 ZNF467 TIGAR ZFYVE21 VPS37C TMC6 VCPKMT TTC9C UTP6 TMEM177 WSB1 ZC4H2 UNC93B1 WTAP VRK1 TMCO1 WHR1 RNF14 TXNIP TSR1 UBE2E2 TMBIM6 TNFRSF1A TK1 ZNF322 TRIO TESC TNFSF8 SRSF1 STRIP1 USP47 TNFRSF19 UBE2D1 VCP SOD2 TRIM34 TSC22D3 SMS SLC29A1 ZNF318 STK24 TSPAN6 XXYLT1 TRAF1 TRPT1 VMP1 TRMT1L TIMM9 SPRYD4 VPS72 VIPR1 SLC36A1 SNRPD3 S100A4 TRIB2 UBL4A VAMP1 RRM1 TM9SF1 ZNF655 FAABTP TLR8 TPST1 TSR2 VEZF1 TUBB2A TNFSF14 ZSCAN22 XAF1 TOP3A ZYX SMPDL3A TMIE ZNF511 TMA7 TANC2 SERPINB9 TOR2A THUMPD2 SRSF7 TSPYL1 TAF4 STN1 WAPL SOCS2 SREBF1 TAX1BP1 TRIM35 TRAPPC6B VASP TXLNA TSPAN32 SNU13 SPECC1L SUPT3H TMEM218 UXS1 SGSM2 USP14 TMEM50B TMEM50A TEX30 ZCCHC9 SPC24 TOP2A TRIM26 THEMIS2 USP3 TMLHE SYNE2 TRPV2 ZNF256 TUBA1B TRIM44 UBE2E1 RFC5 SPNS1 TRIM65 ZNF365 UNKL TATDN2 VPS18 UBE2H WDR36 ZDHHC9 YIPF6 SPINK2 SUV39H1 TPRG1L VAMP2 TM9SF3 UPB1 ZC3H8 VPS51 SMAD1 SSRP1 UBFD1 SPSB1 TMX1 UNC119 TCEAL1 STK10 ZFP36 ZNF587 TMCC1 TNIP2 TLCD1 TLK1 UIMC1 TRAF3 THOC7 TNFRSF8 XPR1 UROS TMEM70 YES1 VPS50 WASF2 USP13 VPS26B TMEM131L TRMO TTC3 TRIM33 TBC1D2B TTC28 VWA8 TP53BP2 TAF15 TNIP1 TUBG1 TTN SRSF11 TTC17 STOML2 TMEM42 TKT TXNDC17 TNFRSF12A TIMD4 TTYH3 TMEM134 SPAG1 TCTN3 TBC1D19 SNRPD1 ZNF185 STMN1 TEX261 ZNF418 TMEM43 TRIM5 TTK TESK1 VKORC1 SH2D1A TNFAIP3 TIMM13 SYNJ1 UBALD2 ZNF844 XPNPEP1 ZNF576 UQCRQ TTLL11 TLE3 TCF4 TLR2 UNG STXBP1 TM9SF2 S100A13 TBC1D24 TRIM25 TMEM123 TMEM63B ZNF84 ZNF195 TRIM59 ZNRF1 SPNS3 STRBP TKTL1 UMPS TFRC YEATS2 TRIM14 SRGAP3 ZNF184 TMX4 UBE2B
Column: BLOODA_ADV-2025-015894-mmc3.xlsx-Gene_Sets-Unnamed_159

Genes (461): TMEM62 THBD TXK ZNF703 TNKS2 ZNF140 TNIK SNUPN USP6NL TRIM39 STX16 VPS37A ZNF646 ZNF202 ZBTB45 THOC3 UQCRB TTPAL S100A6 SQLE ZNF32 TMEM60 SNRNP25 SPAG9 TBC1D10C STAMBP TRMT1 SEC14L1 TTYH2 TTC27 SYPL1 TIMP2 TRUB1 ZNF687 VCL TBC1D9 TUBA4A TXNDC11 SYT11 TCF4 SZT2 TET1 TREML2 TXN2 SSR3 TBC1D10B SMU1 TUBA1A TOX2 ZBED4 TBPL1 WDR1 UBXN1 TAOK1 STARD10 THAP11 ZNF644 ZIK1 TXNIP TOR3A TRIM34 TIMM29 TPD52 STOML2 RBPJ TRAF1 TOMM70 TRIM46 TSHZ3 SRSF6 ZYG11B TMTC2 ZSCAN16 ZCCHC8 TBL1X WDR20 ZNF566 VPS54 VILL UBR3 SPTSSA TNF TBC1D14 ZBTB20 TK2 TMEM219 TNFSF9 TOP2B ZNF512B TRAF5 TRMT112 SIAH2 WDR13 SERPINB9 TFB1M TMEM181 ZNF395 ZNF14 TEX30 TMEM168 TOR1B TIMM50 VAV2 TTC33 TAP1 TP53BP1 ZSWIM8 USP2 S100PBP TIRAP TXNRD1 RRM2 ST6GAL1 TAF1B TRIP11 XBP1 UBE2L6 ZNF668 ZFP3 TMX4 TULP4 TTC32 TIMM8A SPDL1 TRAF3IP2 ZNF532 ST8SIA6 TMEM184B ZNF787 TIMP1 USF3 TCF7 TNFRSF18 VIM TSC22D1 SQSTM1 TMEM126B TRMT10C TAPBP STXBP1 TUFT1 UBXN11 TTBK2 TACC3 TRAT1 TNIP1 SNX17 TFPT STAT5B TNFRSF9 TUBGCP2 TMEM183A STK39 WIPF1 SMAD7 SEC23B SSBP1 TMEM97 TRIM11 SOX13 ZNF211 ZNF800 TPST1 UBASH3B VAMP4 TEX2 SURF2 TMEM131 WDR35 TRPV2 ZFAND2A TRADD SPATA24 TDRD7 UBE2C VAMP5 TLR7 SUB1 XPO1 VPS28 TAGLN2 SLC39A7 TTC7A TPST2 TRABD TPCN1 TMCC1 USP19 TINF2 TMEM123 SRGAP2 UBE2Z ZCCHC18 ZNF444 WSB2 UBXN2B XAF1 STARD7 TMEM259 TMEM177 SAAL1 WDR45 UBIAD1 XRN2 ZNF281 RRM1 ZDHHC21 ZNF706 YPEL2 ZFP36 VPS11 VMP1 TUBGCP4 TXN TUBB6 XRCC3 ZBTB14 UXS1 UBE2E2 STAG2 STX1A TSEN15 UHMK1 UXT TM7SF3 RPA3 SSBP2 SPRY2 WDR74 SKAP2 TRIM13 VPS9D1 TAX1BP1 TRAM2 TSNAX TMEM71 TNPO2 SGCB STRADA TFRC TRIO TTYH3 UBE2G2 ZW10 TSHZ1 SOD2 SH2D2A TYW2 STAM TMEM191C VPS53 SRI UQCRQ TMEM106C ZZEF1 TATDN2 ST13 TWF2 WDR33 TMEM131L VPS26B TMED10 VPS13A TP53BP2 ZFHX3 TMEM256 TMEM120A TSPYL4 TIPRL SLAMF7 VASN STYXL1 TTC16 UCP2 TMEM33 USP5 TSG101 SYNPO2 TMBIM4 TNFRSF1B THRA TBC1D23 TMEM154 VAMP3 STK38 TAF12 TNFAIP6 UQCRC2 TBCB ZNF672 UBE2A SOAT1 TMEM170B SENP7 WDR90 SVIL YBX1 TXNDC16 YME1L1 USP3 VPS37C TRIP6 ZFP36L2 TOP1 TXNDC17 TLR3 ZNHIT3 TSPAN4 S100A4 VTI1A TRIM56 TBL2 ZNF394 TSPAN32 TCF20 ZNF230 TMEM248 TMEM109 USP22 SMC2 TIGAR STK16 SLC37A3 ZNF22 SYF2 TIPE1 WDR11 VEZT TRPV1 VSIG2 TMEM176B SUPV3L1 WDFY2 TKT TJP2 YEATS4 SNAP29 YKT6 ZFC3H1 TSPAN6 TM9SF2 SORD TP53INP2 TMEM179B TMEM182 TBC1D4 TTI2 UBE2O TFEC VDAC1 TIPIN STK38L TSPAN5 TUBB2B ZFP69 ZNF879 UBE3A TTC3 SLC25A32 TMEM9 TTC21B SEC23IP SH3YL1 TNFSF13 SUV39H1 UNC50 STOM UQCC3 TM9SF3 UBE2Q2 TRMT13 TRIM7 ZNF10 TMEM38B TMTC4 ZNF436 SSU72 WWTR1 ZNF398 STK10 SPC25 STK40 SSRP1 YWHAQ SMPD1 ZDHHC8 TBX21 TAP2 UBA7 TDP1 RPN1 SREK1 TNFRSF4 VPS13C STK11 TRAK1 TRAPPC13 RPL7L1 SMCO4 SUZ12 TSR1 TMEM101 SPNS1 SPATC1L TADA2A TMEM63A TMEM9B TMEM209 TADA2B ZMYND8 TSC22D3 TMEM242 VDR ZNF512 THAP12 ZNF354C VAMP8 WDR26 TIPARP SPRED2 ZNF215 TIPE2 TECPR1 SWAP70 TOM1 TTC14 TMED8 TONSL TFEB SRPK1 WDR54 TNFSF14 THOP1 SPIN1 TEC TARBP1 TRIM5 TRAF2 TOPBP1 TRIM37 TPP1 TRAF6 TMEM87B TMC8 TCP1 WAS TPX2 TMA16 YIF1A SRGN SMC4 STK3 TMF1 TMCO1 TSFM TRMT6 TIMM22 STAT5A WBP1 TMCC3 UPB1
Column: BLOODA_ADV-2025-015894-mmc3.xlsx-Gene_Sets-Unnamed_160

Genes (445): WTAP TARS2 S100A6 ST6GAL1 UQCC3 WDR77 TMEM129 UTRN UBE2W TRIM46 ZNF398 TNK2 VILL TBC1D9B TXLNA TBCCD1 THOC7 TRMT44 WEE1 UHRF1 TNFSF8 TRPV2 FASTKD4 TP53I11 TMEM216 WSB2 USP11 TSR1 TTN UNK SURF4 TNF TCF7 TCF4 XPC UFM1 UBTD2 VPS33B ZNF222 VIPR1 TIMELESS ZNF569 TMEM208 YIPF6 UQCC1 WASF2 ZNF579 ZNF821 TXNRD1 ZBTB20 TIMM9 SF3A1 UBAC2 TSSC4 TES ZNF496 SNRPB TPP2 SUOX TOP1MT TRAPPC6A TMEM39B ZNF101 SLC15A3 UQCRC2 TRMT6 TTLL3 ZFP41 YWHAH ZNF182 TTBK2 TMEM127 TMEM50B TOM1 TSPAN4 ULK1 TJP2 SUCO CNOT12 TUBG2 TMEM187 ZC3H12A TNFRSF18 ZYG11B ZNF232 TULP4 ZNF202 SRRM1 TSEN2 SPDL1 SAR1B TMEM25 ZSWIM4 TMEM68 TIMP1 TNFRSF25 STOM TOMM70 VPS26B STMN1 TP53INP2 SCPEP1 TRMT11 ZHX3 ZW10 UTP3 UBE2J2 SRF TRIM47 STX11 TTC3 ZNF839 XPO1 ZC3H12D SPRYD7 ZNF516 TMEM230 TNRC18 SS18 YBX1 UBE2D1 TFDP1 ZFAND2B TK1 STRADA TUSC2 TRIP4 SUN2 YES1 TNIP1 USP34 UBE2N TMEM107 TM9SF4 ZNF253 TRIO TTC32 UBL5 TPT1 UCP2 TRAPPC9 SYCE2 ZSCAN12 TXN TIPE2 TRAPPC2 TBCD TMBIM4 TMEM69 TMEM97 TRIM37 TADA2A ST3GAL6 ZBTB40 TMCC1 TRAF5 VPS53 TPI1 TGFB1 ZKSCAN7 ZMYM2 SPRY1 TGFB3 SERPINE2 USP25 UBA52 TRIM22 TSGA10 TSPO UNC119B TRMT61A SLC7A6OS TRMT13 TRA2A TAF13 TUBA4A ZFYVE1 UBQLN2 ZDHHC13 STX6 YY1 TOR1B TSC22D3 SMTN VAT1 STOML2 WDR26 TBPL1 TRIM23 SYF2 TMEM222 TPR TMEM123 UNC13D UBFD1 SYNE4 SERPINB6 TLR6 SLBP TGIF1 TLE3 ZNF791 TRIM68 ZC3H8 RRM2 SSB UBC TBCB ZFP36L1 ZNF223 STK4 TMEM71 TEX264 ZNF502 RRM1 TPST1 TP53 TMCO1 SURF6 ULK2 VAMP2 TRIP13 UBE2L6 YPEL2 TMEM140 TBCEL TPST2 UBE4B TIPIN USP4 VCAN SZRD1 RPN1 TPD52L2 YPEL5 WASL THAP12 SUV39H1 TPD52 UAP1L1 UBE3C VARS2 SYTL3 TRDMT1 SH3BGRL TMED10 TOPBP1 TRAK1 ZNF207 TRMT5 TMEM131L SLC39A8 TSPAN32 WDR5 ZBTB7A TNFSF14 SSR3 TTC9C TMEM150A TDP1 TBC1D4 TMEM179B TEC TALDO1 TMEM14C SLC25A53 UBXN2B UPP1 SH2D2A ZNF589 RCC1 TRIM44 SYPL1 TNFAIP1 STAT1 SRGN WASHC3 TNFSF10 TMEM126B UBL3 TTI2 TCHP ZNF740 SULF2 TMEM163 TMEM245 UAP1 TBX21 YIPF4 TM6SF1 UTP14A UBALD2 TRMT2A ZZEF1 ZSCAN18 TUBD1 SUV39H2 STAP1 VPS37C TMEM41A SRM TIAM2 ZFP91 SYNE1 TNIK TOB1 TTC13 STX1A USP33 WNT10A TRIM26 TUBA1A TCF7L2 TRAPPC2L UBE2D2 STIM2 TRMT10C USF1 TNRC6C ZNF383 TNRC6B SNRPD2 TRAP1 TRIB2 TAOK3 TMEM14A TIMM23 TM9SF1 TTC28 WDR47 RUVBL2 TOR1AIP2 ZDHHC24 STAP2 SYT11 THRAP3 ZNF507 TRIB1 WDR76 STIL TNFRSF1A WDR62 WDFY2 ZBTB32 WDR43 ZFP14 TMC6 TUBGCP6 SRPK1 UROS ZNF239 SMIM3 ZFP36 TXNDC11 SMCO4 TMEM263 TMEM87B XRN1 YPEL3 STK38 ZNF211 TCF19 ZBP1 TIAM1 SNIP1 TGM1 VAV3 TTK ZNF830 ZNF446 TMUB2 TBCA WNT11 SNRNP25 VPS9D1 STK17B TLCD1 TLR1 STARD3 UCHL3 SLC25A44 XPNPEP1 TMEM268 VEGFB TCF3 TULP3 TIAL1 ZNF256 UPF3A VAV1 STYX TXNIP TTC33 SNRK TBL3 ZSWIM1 UGDH SYNJ1 TIA1 TBC1D10B ZFP36L2 TESC XAF1 TTC7A VRK1 TPGS1 WDR82 UQCRFS1 TKT SNRPD3 SORD SPPL2A SNAPC1 SIRT2 TTLL11 TMED2 ST3GAL4 TG UBA7 TMED3 SPTLC1 UBP1 TARDBP RPL39L SPINT2 TBC1D24 TOP2A UBQLN1 ZNF703 TMPO ZEB1 TK2 SNTB2 VPS4A TWF2 UQCRQ WDR81 TRAFD1 TRAF3IP2 TMBIM1 TSC1 VCL TIRAP TGFBR2 ZBTB7B
Column: BLOODA_ADV-2025-015894-mmc3.xlsx-Gene_Sets-Unnamed_161

Genes (441): UBR2 TACC1 TMEM223 TSNAX TOX2 WWOX TRPV2 TRMT1 TP53 TBCEL SURF1 TPRA1 SRR UQCRQ UBXN4 UBR1 TRAPPC12 THOC2 ZNF32 SOCS3 SPRED2 ZNF436 TIMMDC1 ZDHHC2 TSPO UGCG TBL1XR1 TIGD2 UROS UBQLN1 SURF6 UBE2W UMPS USP9X TSFM WWP1 TBC1D10B ST3GAL5 SLC35E4 TCP1 SRFBP1 SNU13 TNRC6C TRANK1 TAF3 USF3 TESC TOP3B WDR1 TMEM119 RRP1B TMEM205 TP53BP1 USP44 USP34 TBP TOMM40 ZNF100 THOC1 RPRD1B TMPO TMEM69 TRIM5 UBL3 WDR4 SUSD1 TEX261 TTL WDR91 TNKS2 SURF4 TMEM263 STAP2 TIAM1 SLC25A13 ZBTB4 TK1 TXLNA STIMATE XBP1 TLE2 ZNF532 TAF5L TMEM218 TOP2A SPAG7 TRAPPC9 ZNF34 TEX9 TXNRD1 TMEM230 UBLCP1 TOMM20 TSSK4 VIPR1 VPS37C TSPOAP1 VHL TLR4 ZMYND11 SUB1 SUCLG2 RSU1 TIPE1 SIVA1 TROAP TMEM150A TIPE2 VPS37B WDR37 VPS9D1 TXN2 VDAC1 TAMM41 ZNF446 TBC1D15 TUFT1 TRAF3IP3 ZBTB35 SYF2 ZNF148 TAP1 SERINC3 TMEM156 TGFBRAP1 TULP4 SYPL1 SRI TOM1L2 TRIM44 TRIAP1 TIGIT ZNF226 S100A6 STARD10 TOR3A TEC TTC19 TSC22D3 USP12 TNFRSF4 UBA7 STRN TNRC6B ZC3H12A WASHC4 ZNF622 STIP1 YWHAH THOP1 SMIM7 WIPI2 ZMAT1 WDR77 SRM YPEL4 ZNF598 TYRO3 TOX STIM1 VEGFA TCF7 TSC22D2 ZNF473 ZFP69 TANK VCP SMYD2 TFEC TRIM2 STX16 TTC12 XPO5 ZFP90 TMEM168 ZC3H7B UBE4B ZNF292 UNC93B1 XRCC6 TTC32 TINF2 TUBA1B ZNF341 SNRNP70 SNRPA1 YTHDF3 UBE2F SNRNP25 USB1 USP22 TESK2 ZNF721 TMEM70 TMX4 TMEM106B SLC2A3 XPO6 XPC ZNF329 TMEM14A ZDHHC14 ZBTB18 TSC22D1 ZDHHC6 TBC1D1 SIT1 SPAG5 TRIM14 UNC119 TESK1 TRIM24 TMEM187 SUN2 TMEM41B UHRF1 SIRT2 THYN1 TMCO1 VCAN TRAPPC3 TYROBP TTI2 TOR4A TADA3 ZNF277 UFD1 TPP1 TSPAN13 WDR55 TCEANC ZER1 SQLE TRIM21 TOB1 WEE1 TIMP2 TUSC2 THOC7 TLR7 ULK2 RRM2 SESN3 ZFAND6 UBA3 UCP2 UBE2M SLF1 XRCC1 TNFAIP1 ZNF593 ZCCHC12 ZNF740 UBE2E3 TRPC4AP WDR83OS TDRD3 TMEM165 YTHDF1 VPS50 USP51 UQCRC1 VDAC2 TMEM163 TRABD XAF1 TMEM50B TOLLIP TECPR2 TTC27 TRAP1 TEX30 TP53RK TCEA1 SWAP70 TRIM3 TRIR TMEM147 STUB1 SLC25A17 TXNIP TBX21 TPT1 TRIM4 ZFYVE19 TOR1AIP1 TMOD1 ZFP1 VAV3 WDR45B TBC1D19 TMEM170B TRIP4 SPSB1 UBE2A ZNF507 TRIB1 TIMM10 TSPAN33 TMEM39B YIF1A UBE2D1 SLC25A4 WSB2 TIPIN TBK1 ZNF704 USP1 TPI1 TUBD1 WDR62 VASP UBXN2A TUBB2B SEC61G TAOK3 WDR19 TMEM65 TRAPPC10 TLR3 TXNDC15 TSPAN32 TMEM167A UXS1 TBC1D9B TRAPPC2 TMEM126A ZMAT2 VNN1 ZBTB10 TTK UBE2H SUV39H2 YPEL3 ZSCAN25 UCK2 TTLL11 VAMP5 TMUB2 WASHC2A TSPAN3 ZNF592 USP18 TMEM183A THUMPD3 TEP1 SEC13 SWI5 VNN2 WDR12 TIMM8B TUBGCP6 TNFSF9 TLE3 ZNF451 USP24 TMEM41A TSPAN31 SMAP1 TTLL3 VEZF1 SLC2A1 TXLNG TTYH2 TUBB STAMBPL1 SRSF10 ZBTB16 ZFR2 USP20 ZNF229 ZNF428 TNFRSF9 STYX STK3 STIL TBC1D16 ZNF285 UBE2Q2 TMX3 TMEM71 ST8SIA1 TGIF2 STARD3 ZBTB20 ZMIZ1 ZNF185 TBL2 ZBTB26 TM7SF3 TMEM185A TAPBP ZBTB40 TYMP TNFRSF1B WDR13 USP11 TSPYL2 UNG TPST1 VPS4A TRMT6 TM2D3 UPP1 TMEM131 TIMM21 YY1 TECPR1 TRIP12 STK38L SULT1A1 SRCAP TMED3 ZNF267 TNFSF10 TRIM32 SUPT4H1 UBE2C TRMT1L USP3 RNF14 TIMM23 ZC3H13 TMOD3 TNIP1 THAP7 ZFHX3 STRAP WDR11 TMED10 TK2 TRMT61A URM1 YPEL5 TMEM245 TMEM140 ZNF467 SRPK1 UBASH3B TOP1MT SNX10
Column: BLOODA_ADV-2025-015894-mmc3.xlsx-Gene_Sets-Unnamed_162

Genes (428): TCOF1 STMN1 UBLCP1 TBC1D31 TGFBI ZNF623 ZNF282 VAMP1 TINF2 TMEM219 TRAF2 STX4 TDRD3 TCTA TXNL4A TM9SF1 ZNF91 WDTC1 ZMYM1 TMEM50B TBX21 TMEM209 USP34 TIPIN TNFSF10 USP6NL ZNF592 WDR6 SMG8 UQCRB WRAP53 ZFAND5 TCEA3 TAP2 TSPAN2 TIMELESS TOB1 TRIM8 TPRKB TRIM25 RRP9 SYK TADA1 TSPYL2 RRM1 UBE2D2 XKR6 TUBB2A TTC39B TMEM267 TRAF3IP3 ZC4H2 TMEM186 SERPINB6 SEC14L1 ZFAND3 TUBE1 TLE3 TYMP TADA2A ZDHHC20 YIPF6 VPS37B TRMT6 SUB1 SUMO3 UCK2 SYCE2 TCF7 ST14 TIGIT VIRMA TRAF1 TOR1A TPD52 SYNJ1 ZFP30 WDR74 UBL5 TRPV1 SNUPN UGCG ZNF395 ZNF383 VASP TNFRSF1A UBE2V2 TPM3 THBS3 TRNT1 SYNJ2 TRAF3 ZDHHC5 TSPAN13 ZEB1 TPCN2 WDR11 WDR48 TCP11L2 TIMMDC1 TNFRSF4 TOMM40 TSSC4 TRAK1 ZKSCAN1 VAMP4 TBC1D20 THAP4 YIF1B TSEN54 USP40 TRAF5 ZNF688 TRIM45 WDR26 ZCRB1 TOR2A TRIM37 THOC5 TMEM18 SQSTM1 ZNF34 UNG UXS1 SOCS1 TMEM185B ZBP1 TMED3 ZCCHC18 S100A10 TM6SF1 TNFSF8 UMPS YIPF4 TRAM1 SERPINB9 ZNF414 ZNF337 STIP1 TIMM22 TMEM147 TMBIM1 TRIOBP UBE2B TMPO UROD TMED10 TSPAN3 STK16 VDAC3 USP39 SEC23B TBCEL TPR TMEM14B STXBP3 STK3 ZNF331 TRAM2 VAMP2 TMEM165 SUGP1 TDP2 TMEM63A STRN TTC32 SURF1 TMEM183A UBB SS18L1 TMX1 ZBTB4 ZNF439 TMEM192 ZNF92 TDRD7 TUBG1 VAPA SLC30A7 USP32 TSC22D2 ZMIZ2 TMEM9 TACC3 TMCO6 TOMM7 SRM SORL1 TIMP1 ZNF808 SNX6 USP19 TMEM120A ZDHHC11 ZNF347 WBP4 ZMIZ1 VAV1 TXNL1 UCKL1 TMEM38B TMEM127 STIM1 UBQLN2 STIL USP3 TMEM123 ZAP70 VHL ZNF217 ZMYND8 WFS1 XKR8 TRRAP WDR77 VPS26B SAR1B TESK1 SYNE2 UBASH3B USP21 UBA5 VIPR1 TUBB2B TRIM11 SLC5A3 TSC1 XPOT YPEL1 TNFRSF12A UBE2O TPRG1L TSPAN32 TXNDC12 USPL1 ZFP41 TRIO VCPKMT WDR13 XBP1 SNX10 TTC27 ZFYVE26 FASTKD4 TIRAP TMEM185A TIAM1 TNFRSF11A ZNF639 TPM4 TTLL4 ZNF189 UGGT1 ZBTB41 TLR7 SQLE THEMIS STAP2 VKORC1L1 WDR7 TNPO2 ZNF516 TMEM229B TBC1D19 TMEM131 TSEN34 ZNF669 ZFP14 SFXN2 WDR37 ZBTB10 SNRPB ZBTB33 TRAPPC6A TRMU TLR6 ZFAND4 USF1 ZNF140 TRIM44 TCF25 TXNRD1 UBR5 TUBA1C UBN1 TXNIP ZEB2 TXLNA TMEM222 UNC119 TMEM242 TBL3 ZFYVE1 ZNF404 UBP1 TXK XXYLT1 TRMT13 TPST2 TSN TRIM5 TRAPPC13 ZBTB49 SNRNP27 XPO6 TFRC USP38 ZNF551 TNF VSIG4 WASHC5 STOM TOP2B TAP1 UPP1 TOPBP1 TNRC6B USP47 UBE2H SMC2 TFAM TUBG2 TOLLIP TMEM268 UBE2F TIPE1 WASF2 TSPAN14 TMEM177 SUPV3L1 TTF2 TAGLN TNFAIP1 YPEL5 UBE4A WDR44 TARDBP WEE1 TP53BP2 ZNF43 TNRC6C TIA1 TOM1L2 SND1 TCF4 VAV3 VAT1 ZNF777 WRN TSGA10 UBXN2B TBL1X TFEB TTN ZFAND2A TYROBP UBL4A SMAP1 TAPBP STX6 UTP14A STT3A TP53INP1 TELO2 SULT2B1 UBE2E3 UBXN11 TRDMT1 TIPE2 WWP1 TSC22D1 UCP3 TBL2 ZNF583 TBCB TMEM97 STXBP1 TMOD2 TMEM176A USP22 XRN2 TKT ZNF394 WDR75 ZNF646 TMEM156 ZNF22 TNFSF9 TUBA1B USP25 SORBS3 SPDL1 TFB1M TSEN2 TRIB2 TOP1 YAF2 TRMT2A TMEM62 UBE2S TXLNB STX12 TNFRSF25 TPI1 VTN TRAFD1 SRGN UBAP1 UBAC2 ZNF219 ZBTB21 UBE2L3 SRP68 ZBTB25 TMC8 TMEM68 TLR3 TNIP2 ZBTB32 RNF187 TTC9C ZNF496 TTYH3 SKAP2 TK1 TXNDC17 VNN2 TRAPPC1
Column: BLOODA_ADV-2025-015894-mmc3.xlsx-Gene_Sets-Unnamed_163

Genes (431): TRAF1 ZFPM1 UNC93B1 UBE2L6 SERPINB9 TMEM205 TLK1 ZNF135 TSR1 SNX12 TIGD2 TTC19 VPS39 UBE2H TNFRSF1B TMCC3 ZCCHC12 ZER1 ZFP36 TMEM59 TDRD7 RPL26L1 WIPF1 TSC22D2 SORL1 RRP1B ZNF251 TMEM88 UBE2E3 TNFRSF18 TSPAN13 TMEM116 ZYX SNX1 ZNF549 ZNF502 UPF3B UTP18 ZNF597 TTC32 TNFRSF1A YIF1A ZDHHC7 TARBP2 ZNF644 TOR1B SUCLA2 TRAT1 WDR27 UQCRC2 CNOT12 TMTC2 UAP1L1 TMEM121 TSHZ1 THUMPD1 SNRPD1 ZNF496 TIMM22 SEC61A2 USP2 VAMP5 TSEN2 ZC3H14 UTP3 TMA16 XPO6 TXNL4B TRPV2 TCF4 YBX3 TMEM192 TFPT STX6 TTC1 ZNF212 ZC3HAV1 TNFRSF8 SUPT20H UBN2 SNTB2 TEX10 UPP1 USP6NL SULT2B1 THOP1 TIPE1 SUSD6 TRIB2 TMED1 TMEM243 ZNF248 UNC119B ZBED5 TLK2 USF2 VARS2 TP53BP1 WDR62 SRM TEX2 TRIM21 TMEM176B ZNF865 TMEM39B TAF1A ZXDC ZFYVE28 TPRKB WDR45B UBTD2 TRAF5 UBR4 UTY WDR41 TPM3 THBS3 SLC41A2 SLC37A4 TMEM131L UBA7 TMEM97 TCF7 ZNF704 ZBTB44 TNFAIP2 ZNF410 UCK2 TUBB TMCO1 TFEB TTC27 TRIM5 UTP4 TNFSF9 TXNRD1 TRMT1L SMDT1 SYNRG ZBTB45 ZBTB18 WDFY1 TUBB2A TNFSF10 TOB1 TECPR2 XBP1 TTPAL TSPAN32 USP34 TMEM62 TXNDC5 TPX2 TRAM2 UNC45A FAABTP ZNF165 ZNF395 SUV39H1 YPEL2 ZNF200 ZFP36L1 TRAF3 TNFRSF25 TMPRSS3 UTRN TBC1D7 THYN1 THEMIS2 UBE2T ZNF281 TMEM65 UCN TXNDC15 SH3BP1 SRPRA ZZEF1 TMEM187 TMEM70 ZNF326 TIGAR UBQLN1 USP19 TM9SF3 YBX1 TOR3A TKTL1 TIMP1 TRANK1 ZNF516 TTYH3 TMEM106C UBAC2 TREM1 STK38 TSPAN31 TRAF3IP3 TRIP10 TBC1D17 ZNF506 TMED8 TXK TMEM185B TPD52L2 UBQLN2 TRIM25 ZBTB46 S100A4 TMX4 SOD2 ZNF839 XPA TNPO1 ZNF140 TIAM1 WBP11 ZNF8 UBAP2L UBXN2A TRAIP TFDP1 UBE2F TDP1 TLE4 TRAPPC8 USP22 ZFHX3 TBCEL UROS XRCC1 YPEL3 ZEB2 ZNF622 SLC2A1 TCF25 YRDC UNC13D ZBP1 UQCRB TMEM81 ZNF189 ZC3H12D TAF3 TRAPPC2B TOMM22 YIF1B USP37 TUBA1B TP53INP1 TMEM150A TTC39B TLN1 TOX TOMM5 TBL3 YTHDF3 UMPS TMEM38B VIPR1 THBS1 WEE1 ZBTB20 ZDHHC11 VEZF1 WBP2 TTF2 TSPYL2 ZNF296 VMAC TYMP SNRPA1 SGO1 ZNF22 TSPAN6 TYROBP SNRPA SPRED2 VDAC3 TOLLIP TTC5 VKORC1 XYLT2 TSPO VPS33A TXLNA SUPT4H1 SYT11 TTK USP47 UBE3D ZNF318 TMEM9B STX11 SUMF1 TRAPPC6A VPS4B TRNAU1AP SRSF3 TERF2 TRIM32 STYXL1 TRAPPC5 TTC9C TIMM17B ZBTB7A TCIRG1 SPINT2 SEC23B TTC33 USP25 WDR26 USP3 STK39 TNFAIP3 TOP2A UBXN8 WRNIP1 TES TRMT6 ZMYM2 UBE2I TAF11 TUFT1 TMEM223 ZSCAN12 ZNF260 TGFBI UVRAG TGFB3 ZDHHC2 ZDHHC20 UBE2G2 TAGLN2 TSC22D3 UCHL3 TNFRSF4 TOP2B VNN2 UBR5 TRIM33 UXS1 VAMP4 SLCO4A1 TMOD1 WSB2 SUMO3 TMEM9 VWA7 TLR1 STMP1 TP53RK SLC25A5 TOM1L2 YIPF1 TPI1 SNX9 SELENOH TPK1 TGFBR2 TBL2 STIMATE ZNF862 SUDS3 TSN TTLL12 UQCR11 SPDL1 SUCLG1 UBL3 TMED2 TRAFD1 TIPARP UBE2W TMEM11 TRIM26 SOAT2 TBC1D10C WIPF2 SYNJ1 TAF10 VPS37B SAAL1 UPK3BL1 STK3 SSR3 TNIP1 UAP1 THOC7 TMEM41B VPS25 VPS13B SYTL3 ZFP36L2 USP5 TRPC4AP USP20 ZNF24 VASP VTI1A TMEM238 ZFAND3 STARD3NL VILL ZNF513 TARDBP TLR6 ZNF14 USF1 ZDBF2 VSIR TMEM120A TRIO TTLL3 USP9X ZFAND1 XXYLT1 SRPK1 UBE2G1 UBE2C TRIM41 TRAPPC2L ZNF223 TSC22D1 ZMIZ1 ZNF546 TRMT2B THAP1 ZFAND5 ZNF398 ZNF669 TCEAL3
Column: BLOODA_ADV-2025-015894-mmc3.xlsx-Gene_Sets-Unnamed_164

Genes (417): SNRPD3 SERPINB9 VNN2 TOLLIP TRIP6 TTC7B FASTKD4 ZNF292 SNX10 ZNF711 TNFSF8 SYVN1 SUMF1 ZRANB3 UROS ZNF281 WRN TNRC18 VCP TSPOAP1 TEC THBD TNFRSF12A ZNF34 TRAPPC1 TLR6 SYNE2 TLNRD1 TBXA2R TPST2 ZBTB48 TYMS ZNF14 TTC19 TNFRSF11A THOC7 ZNF189 ZNF22 TTN TSPAN32 TNKS2 UQCR11 UNK TMEM87A TFB2M UNC119B ZFP62 VPS41 YWHAE ZNF234 UBIAD1 ZNF329 THUMPD2 TNFRSF4 TIAM1 TMEM163 ZBTB18 VPS37B TNRC6B TNIP1 TMEM223 ZDHHC11 TUFT1 ZNF449 THOP1 TREML2 UBN1 TMEM68 YPEL1 ZFAND2A TSPAN17 IFT54 TMEM9B USF3 UBALD2 TATDN2 TUBB6 TK1 VAMP4 USP24 VAPB THBS1 TAX1BP3 ZBTB42 UGGT1 UQCRQ SRSF6 ST8SIA4 UBTD2 TROAP TECR ZNF324B TUBE1 SERPINB1 TMEM126B ZMIZ1 ZFAND5 TOR1B TSACC UBASH3B VDAC1 TAF5 VBP1 ZNF24 USP40 TNFSF10 ZNF805 UBA5 TMEM38B USP5 TRAPPC4 ZNF557 YY1AP1 ZNF175 TYK2 UBR5 TMEM268 TFCP2 SRSF7 SULT2B1 SNRNP40 TCAIM WDR91 USP18 WDFY2 TFDP1 USE1 WFS1 TOMM70 ZSCAN16 TPRKB UCP3 TSR2 TAF13 USP14 SUPT4H1 RRP15 USP4 ZMIZ2 TSEN15 TRIR TRAF3 SMPD1 ZNF217 ZNF8 TTPAL TRIM24 VPS25 TSGA10 TBL1XR1 TBKBP1 VPS37A SRP14 ZFP64 UBXN8 TPRG1L TSPAN6 TMEM218 TUBB2A ZNF583 VPS53 SLC29A1 RRP9 TBC1D10B WDR1 TRIM27 TSSC4 ZNF326 UBE2L3 USP51 TTC27 SPAG5 SRSF3 ZNF524 TTC3 TXNDC15 ZNF91 ZNF184 VAV1 ZFPM1 VCL ZCCHC9 TIMM10 SS18 TUFM UBL4A ZBED6 UMPS USP28 ZNF365 ZNF529 UBE2L6 STX4 WDR82 ZNF23 UBAC1 TTLL3 TRAPPC6A SPAG9 TOM1 ST3GAL2 TLE2 VEZT TIGAR CDC50A WDR33 TOX2 ZBTB4 TRIM7 ZNF665 TCF19 TSC22D1 TRAFD1 TMEM14A TM2D3 VPS26B TRAM2 ZFP36L1 UBE2S TLR1 TIMM8B SRI TRIP13 TYSND1 TMEM50A YPEL2 SNRPC TAF6 UBR2 TMEM156 UGCG TRIAP1 ZDHHC24 TMEM140 SH3BGRL TNFRSF1B SELENOH TP53RK UBE2K TDP1 TPST1 YY1 TRIM3 SUCLG1 TFDP2 TPD52 UPF3A TRMT61A TALDO1 TXLNA ZPR1 TRPV2 TWSG1 SHISA5 TRIM25 TUBB2B TNF UTP18 TAF1C UPP1 VPS72 TMEM126A ZNF138 TRIM59 TMEM43 WSB2 ZNF10 SUZ12 SMPD2 TMEM88 WHAMM TK2 TTC9C ZBTB24 SOCS2 TRNT1 ZNF362 ZNF436 TMX1 TGDS SLC37A4 WWP2 XPO6 TES ZNF775 VRK2 TUBA1A TRMT112 TXN2 UAP1 WEE1 UHRF1 TTLL11 ZAP70 TKT VIPR1 ZNF207 ZNF200 VAT1 ZNF821 ZMYND19 TGFBR3 SUN2 VAC14 TLK1 SH2D1A WTAP ZEB1 ZNF274 VDR ZFP36L2 TIPE1 TNFRSF18 TSPAN13 TAF1A UVSSA STK10 TCF7 TRAF7 TMEM165 TMPO ULK4 TM9SF2 TNFSF9 UBB SYTL2 TOE1 ZNF532 TNFRSF1A VPS37C ZFYVE16 TFIP11 TRIB3 SQLE USP39 TOR2A SFXN1 TMEM127 TOP1MT TMEM109 ZNF512B TLE1 SRPK1 ZCCHC24 ZC3H12A TNFAIP6 XYLT1 ZNF101 TPM1 TRIB2 WASF1 TIMM44 TSC22D3 TTC14 TRIM37 UNC5CL TMEM185A TMEM59 UTP11 TTC33 TLR2 TRIM13 ZNF746 ZNF516 TNFRSF9 ZDHHC5 XBP1 XPA TRAT1 TUBB4B ZC4H2 ZHX1 TMED6 WWC1 USP6NL TBC1D31 SLC9A8 ST8SIA1 TMEM160 VOPP1 UBE2Q2 TMEM201 TBL3 WASHC2A ZNF229 TMCO1 TEX261 XPC TRIM14 TATDN1 TESPA1 TENM1 WASL TRIM5 TBL1X VAV2 SPAST ZFP1 WDR3 TIMM29 ZMYM5 ZBTB3 UCP2 UNC119 ZNRF1 URI1 UBXN10 TBC1D14 WDR59 TYMP ZNF710 UBR7 XPOT ZDHHC13 TPP1 TMEM179B TNFSF14
Column: BLOODA_ADV-2025-015894-mmc3.xlsx-Gene_Sets-Unnamed_165

Genes (400): TRAF3 ZYG11B ZNF844 SRSF1 TRPS1 VPS13C TNFRSF18 USP47 TRMT6 WDR45 SYCE2 UBE2N TMEM65 TNFRSF9 ZC3H15 TBC1D8 YARS2 TMEM184B TUG1 TRIM7 TPX2 TNFRSF8 USP32 SLC43A1 TCEANC ZFYVE21 ZNF211 TSPAN13 STX5 SH2D2A ZNF280C XPO6 USE1 SPDL1 WFS1 UBE2G2 TMEM14A TRAK2 TMEM39A ZBTB35 TXNDC15 TRNAU1AP TMEM106C TESC TCF19 TM9SF1 USPL1 TRAM2 TUBA1A SNRPE TRAPPC13 ZNF253 ZNF559 UBXN8 ZDHHC4 TXNL1 TRAF6 TOP1 TSR1 TRIM27 VAPA TOX2 TIPE1 TDP2 ZFP91 UBXN2A THADA UMPS TEDC1 TXNDC17 ZNF770 TMEM18 SLC25A17 SRP54 YPEL2 TTC14 TMF1 TRDMT1 TP53BP2 ZC3H3 SIVA1 TFRC TRIM21 TLR7 SQLE TSFM UBASH3B SYTL3 TCEA1 ZNF513 TP53BP1 TUBB6 USP33 TPM4 TK1 TSPAN6 TULP4 ZNF367 USP18 ZNF292 TDP1 THYN1 TMEM185A ZSWIM7 UTP14A VCP ZNF764 UTP11 UAP1L1 TOR2A TMEM97 SNX10 TSPAN3 WDR24 TIA1 TTLL3 SH3BGRL TIMELESS TTPAL TMEM167B TRIP13 TMEM50A TAF6 TNRC6B ZDHHC11 TUBA1B TSPAN32 TRMT2A UNKL ZFP36 TNFSF8 TOM1 SSBP2 VAMP5 TIGD2 TBC1D22A VIRMA ZBTB4 TRIM44 VEGFB UBTD1 TNKS ZNF362 TRIM8 ZFAND3 ZRANB1 ZDHHC21 YWHAH VAMP1 ZNF268 ZNF518B UCK2 ZNF571 ZNF414 SLC35B4 ZMYM6 VPS35L TEC UQCRC2 WASHC2A TMEM263 TGIF2 TPI1 SNRNP25 TRPC4AP USP4 VMP1 ZNF341 TCERG1 TMEM163 YWHAQ ZNF512B USF3 ZBTB10 ZNF335 TXNDC11 ZNF48 SRP68 TRIM14 VLDLR WDR46 SLC2A3 TYW3 VPS4A TFDP1 USP2 UBE2J1 ZGLP1 TOB1 WDR82 VPS9D1 UVRAG TRIM56 UBE2D3 TM9SF3 TLR2 TP53INP1 ZGPAT TFG WAS SRR ZMAT3 ZNF10 UBXN1 UTP3 WDR20 ZBTB7B TIAM1 ZNF579 TNIP3 ZFP41 ZFR TNFSF10 TIPIN TMX4 WDR18 TNPO1 TRIM65 UQCR10 SWI5 RTP4 SAAL1 VGLL4 TCOF1 TNFSF14 TMEM106A TRIM32 UBA7 TROAP TMC6 WDR1 XRCC4 WBP11 TOMM34 TAF2 TIMM17A UBE3D UVSSA SRSF2 ZNF516 VTI1B WDHD1 THOC7 UBQLN1 TRAFD1 TRAPPC2B ZNF200 ZFR2 TNIP1 VAT1 TMX2 TOR1B TSPAN5 TUFT1 XIAP THAP1 VPS29 ZNF41 SLBP ZBTB14 TSN WDR81 TTC33 SUMF2 ZNF37A ZNF101 TMEM134 YRDC TRAPPC9 ZDHHC2 STOM TMA16 TRMT10C TRIM11 UQCC2 TXNDC16 TAP1 ZFP36L2 ZNF44 ZMAT1 TGFBRAP1 TUBG1 URB1 ZKSCAN1 YIPF6 ZNF546 TTF1 TMBIM6 ZDHHC16 XCL1 SLCO3A1 UBA5 ZNF813 UHRF1 UPF3A TOR1AIP1 ZNF629 TRABD TPD52L2 TRIM35 TIMM21 TSC22D1 TNFRSF1B ZBTB20 TTC3 TLN1 TARBP2 ST6GALNAC4 USP21 UBALD2 TESK1 ZNF711 VPS37C ZNF598 TMEM209 TIMM10B WDFY2 ZNF805 ZMIZ1 TNF TERF2 TAF1B TRIB1 USP40 TTC27 UST ZNF614 TMEM165 ZNF821 UGCG UBAC2 SRSF6 ZNF207 ZNF462 TMEM201 TMEM135 UNC93B1 TAGLN2 ZFAND5 ZBTB6 TUBB2B ZSCAN26 ZDHHC14 TSEN15 ZNF467 TMEM131L WDR26 ZFC3H1 TIGIT TCP11L2 WWP2 UTP18 UNG TCTN3 ZDHHC17 TMEM200A VIPR1 WDR89 ZFYVE1 TRIP11 USP28 TERF1 TSC22D4 TXLNG TUBB2A UNC119B ZC2HC1A UBE2M TXNIP TMEM243 VTI1A VPS33A ZNF256 ZBTB25 SMPD1 ZNF175 TMEM68 ZNF443 ZMIZ2 TRIOBP ZBTB5 ZNF281 SKAP2 TIMM8B WDR36 UQCC1 SYPL1 TTC39C TRAPPC1 UQCRC1 TOR3A STN1 WDR41 ST13 VPS54 SOS2 TPST2 SUN2 USP11 ZSWIM9
Column: BLOODA_ADV-2025-015894-mmc3.xlsx-Gene_Sets-Unnamed_166

Genes (400): ZNF579 TLCD1 UPP1 ZFP36L1 RWDD2B TOB1 UFM1 TEX10 UBE2D3 UFD1 TRIM14 UBAC2 TOP1 UTP15 VSIG4 TNRC6C ZNF14 YME1L1 UTRN TMEM268 TSPAN32 UBTF VASP TRAPPC1 VPS26A ZBTB44 TRIP11 TOX TRIM13 ST7 YRDC ZNF266 TNFSF14 TRAPPC4 TMEM245 TUBB TRIB2 TMC6 TXNIP TMEM81 TAX1BP3 XCL1 TRAPPC13 ZNF703 TRDMT1 TOR1AIP1 VIPAS39 ZNF574 VPS13D SSX2IP TINF2 USP25 UBA5 TXNL4B ZNF34 TRIM5 ZBTB43 TRIM59 ZRANB3 TPK1 TUBD1 YKT6 TUBA1B TOX2 WDR81 ZNF143 THRAP3 ZNF180 VAPA TLK1 USP11 TJP3 VPS41 ZFAND2A TFEB SNX10 TAF11 WDR6 TM7SF3 TRAF5 TCF12 TGFB1 ZNF79 TWNK ZNF662 TIMM8A STMN1 USP15 TAPBP ZNF506 ZNF286A TMEM43 TSC22D3 TTK ZHX2 TNK2 YWHAH UTP20 ZBTB11 UBASH3A VPS26B TOP2A TSEN34 TNIP2 VAV2 TMEM121 TBCCD1 STK4 TUBA4A TPMT TRIM44 ZBED5 USP18 TWF2 TP53BP1 ZNF124 TRAP1 ZFP64 TMEM65 ZNF449 TSEN54 UMPS TRAPPC12 ZNF563 UBE3C ZNF275 ZC3HAV1 TRIM24 TFPT TANK VAMP4 TOMM7 UTP14C ZFYVE26 TMEM209 TMCO1 URI1 ZCCHC17 TLR3 ZFP62 TMEM165 UROS VPS18 TRAFD1 TMEM106C ZNF3 TXNDC16 SLC19A1 UBE2D1 ST3GAL4 ZNF281 TRIM69 VIM TMED10 TJP2 TWSG1 TFB2M WDR13 WDR90 TIMELESS WDR12 TUBA1A TXNDC17 ZSCAN22 ZER1 ST8SIA4 TSPYL5 TXN TOR3A SLC2A3 TMEM131L VILL UNKL ZNF771 TIPIN VAT1 ZKSCAN7 VMP1 ZNF561 TRIM41 ZCCHC14 TMEM14A TADA2A TNFRSF1B ZNF512 TNKS TOMM40 TCF7 TRAF3 UXT TMEM164 TNPO2 ZNF844 ZYG11B WDR37 TTC21B TOR4A SV2A ZBTB2 SLC16A1 TRIM33 TNFSF9 TRPV2 ZNF708 UBE3D THNSL1 USPL1 WDR77 VPS37B URB2 TRIM8 UCHL3 TSPAN31 TMA7 ZC3H12A ZNF682 ZDHHC17 TOMM5 ZNRF3 TTC39B ZNF101 UGDH TNFRSF18 UQCR11 TNFAIP3 YPEL3 TXNDC12 TRAM2 SNX2 ZFX TIMM50 ZMYND11 TXNDC9 TNFRSF4 TK1 VDR ZRANB1 UBA2 TPST1 ZNF267 TSGA10 ST6GAL1 TSPAN14 TUBB2B USP22 SMAP1 SS18L2 TSPAN13 UPF3A ZNF200 TP53BP2 VAV1 TIA1 ZNF711 TRAPPC10 UBE2G1 URB1 SMARCD2 UBXN2A WHAMM WDR26 VAC14 SIVA1 WIPF1 ZNF518A TXNDC5 ZC3H12D TRMO USP36 ZNF622 ZNF2 TLR1 ZMIZ1 WDR46 TUBG1 SLC35D4 XPO4 TMED1 SQLE SSR1 STXBP1 VWA5A TRMT10C TSPAN3 XYLB TSHZ3 ZFP36L2 UBE2N SSNA1 ZFP90 TIMM9 STK17A TLR6 TRIP13 TBC1D13 TNRC6B TUBB1 YTHDC2 UBE2T TMEM64 WDFY2 SURF4 TSPAN5 WDR3 TBC1D1 ZC3HC1 SMC2 ZNF385A VPS9D1 TAF1C TMEM70 VPS4A TTC7A WDR89 WRNIP1 UPF3B SNRNP25 ZMYND8 TSPAN17 UXS1 TMEM129 SOCS2 TLR7 TRIM22 TTPAL TMEM41B TMED5 ZNF397 TMEM127 TFB1M UROD UBA3 ZXDB UPF2 TUBG2 XPNPEP1 TSKS ZC3H4 TMEM147 VANGL1 UBE2H WBP11 SERPINB9 TIMM17B TNFSF10 UVRAG WARS2 SNX5 TRAIP TCERG1 UGCG TTC3 TSN ZFYVE28 TP53 WBP1L ZNF580 THOP1 TUBGCP5 TMEM123 ZYX TTC27 TFRC TMEM107 TPM4 XPA UMODL1 ZNF627 SNAPC3 VOPP1 ZBTB18 YIPF5 TMEM192 UTY ZNF133 TSEN2 ZNF667 TOPBP1 TP53INP1 ZNF510 VPS33A TMEM234 TRIM28 TACC3 TWF1 TSC1 ZNF410 TMEM243 ZNF236 TXNRD1 ZNF606 UBL3 VBP1 SRGN ZNF230 UBASH3B NOAZFP TBX21 TNFRSF9 WDR45
Column: BLOODA_ADV-2025-015894-mmc3.xlsx-Gene_Sets-Unnamed_167

Paper: PMC12305223 (part 25 of 27)
